Paper: PMC4610152
Gene lists read by software from the paper's tables and supplementary files (Rummagene). Names were converted to human gene symbols, whatever the organism studied; row order is not kept.

Column: v1.xml-Table_3-Unnamed_0
Genes (5): EPHA2 EPB41L4B NSMF CBS EED
